Paper: PMC3045937
Gene lists read by software from the paper's tables and supplementary files (Rummagene). Names were converted to human gene symbols, whatever the organism studied; row order is not kept.

Column: 1742-2094-8-12.nxml--Protein
Caption: ethanol and re-suspended with diethyl polycarbonate-treated water. RNA concentration was estimated using a Nanodrop ND-**1**  PCR targetsTNFαIL-1ßiNOSIL-10IL-4IL-6GFAPBDNFIGF-ICOX2GAPDH
Genes (8): BDNF GAPDH GFAP IGF1 IL10 IL4 IL6 MT-CO2
